Paper: PMC8151364
Gene lists read by software from the paper's tables and supplementary files (Rummagene). Names were converted to human gene symbols, whatever the organism studied; row order is not kept.

Column: foods-10-01021.nxml--Farm
Caption: isotope ratios of the peel samples were consistent with that of the pulp samples. **Table 3**  The analysis of variance (ANOVA) of stable isotopes ratios (13C/12C, 15N/14N and 18O/16O) and elemental compositions (mg/kg) of banana peel samples (n = 6)CO1CR1CR2CR3DR1DR2EC1EC2PA1PE1
Genes (6): CR1 CR2 DR1 ETV3 PAGR1 TCF15
